Paper: PMC4000463
Source: Rummagene, which extracts columns of genes from supplementary tables. Genes are given as human symbols even where the study used another organism, and not in the table's order.

Column: tm-08-53.nxml--Gene_Symbol
Caption: with MF, finding a frequency of SF3B1 (2%), U2AF1 (8%), and SRSF2 (17%)(Unpublished data). **Table 1**  FREQUENCY OF MOLECULAR MUTATIONS AND CORRELATION WITH DISEASE PHENOTYPES IN MYELOFIBROSISJAK2MPLTET2LNKDNMT3AIDH1/2ASXL1CBLEZH2SF3B1U2AF1SRSF2ZRSR2
Genes (12): ASXL1, CBL, DNMT3A, EZH2, JAK2, MPL, SF3B1, SH2B3, SRSF2, TET2, U2AF1, ZRSR2
